Gene lists read by software from the paper's tables and supplementary files (Rummagene). Names were converted to human gene symbols, whatever the organism studied; row order is not kept.

Genes (96): ARFGAP1, RRAS, SSX2, UBTD1, GPR39, WASL, CD276, WIZ, TLX1, CRTAP, VPS26B, H1-0, SLC71A2, GUCD1, DVL2, RHOQ, GLCE, SLC17A4, MAPK1IP1L, MID1, CKAP2, NCOR2, PTOV1, ZBTB46, GP2, RPTOR, PRKAB1, MKNK2, RBMX, NDUFA6, EXOC7, SNX24, IREB2, OAS3, IGFBP5, UBE2J2, AACS, CHST6, NMT1, FZD4, ADGRD1, MPP2, ACSL1, FABP3, DYNLT3, FOXO3, XYLT2, ZBTB38, ESPN, PLXNA1, THY1, RPGRIP1L, A1BG, PSMD8, COL6A1, DUS1L, GLB1L2, BRPF3, POLR2J, IFIT2, EIF4EBP2, MED13, IRF5, FADS2, CLMP, SCARB1, ZRANB1, ATP10A, NKX2-8, ZNF106, ATP6V1G1, FASN, PCDHGA8, XPO4, TAPBP, NAPA, PIGT, CD79A, RSL1D1, OPTN, PAPOLA, NEU1, PLXNB2, SMYD5, SYNGR2, B4GALT2, MRTFB, ZMIZ2, ARID1B, COMMD4, ACHE, H4C6, S1PR5, PPP1R9B, QPRT, HOXD1
Column: mmc3.xls-100_genes_downreg-Unnamed_1

Genes (17): CPT1B, MT-CO2, UCP1, TBP, FABP3, CD36, MT-ND4, ELOVL3, MFN2, TFAM, CIDEA, COX10, COX7A1, CITED1, TBX1, SLC36A2, MT-ND1
Column: mmc1.docx-0-Human_oligonucleotide_sequences

Paper: PMC5021678
